Gene lists read by software from the paper's tables and supplementary files (Rummagene). Names were converted to human gene symbols, whatever the organism studied; row order is not kept.

Genes (6): GAPDH, MYH1, MYH2, MYH4, MYH7, SLC2A4
Column: 41598_2025_12744_MOESM1_ESM.docx-0-MYH1

Paper: PMC12334659
